Paper: PMC6637222
Source: Rummagene, which extracts columns of genes from supplementary tables. Genes are given as human symbols even where the study used another organism, and not in the table's order.

Column: fcell-07-00121.nxml--Gene
Caption: 1991; Bick et al., 1992; Hardelin et al., 1992 to 25 genes today (see **Table 2**)  The known causative genes related with idiopathic hypogonadotropic hypogonadismANOS1FGFR1FGF8FGF17IL17RDDUSP6SPRY4FLRT3KLBSEMA3ASEMA3ESEMA7APLXNA1PROK2PROKR2SOX10FEZF1HESX1TUBB3NSMFHS6ST1CHD7WDR11AXLCCDC141OTUD4RNF216POLR3APOLR3BPNPLA6STUB1DMXL2GNRH1GNRHRKISS1KISS1RTAC3TACR3LEPLEPRNR0B1FSHBLHBLHX4PROP1PCSK1SOX2
Genes (47): DUSP6, HS6ST1, FGF17, PROKR2, SEMA3A, GNRHR, NR0B1, PLXNA1, DMXL2, CHD7, POLR3A, ANOS1, STUB1, LHX4, TACR3, HESX1, FLRT3, WDR11, LHB, SEMA7A, TAC3, FGFR1, POLR3B, OTUD4, PNPLA6, FGF8, SOX2, GNRH1, NSMF, PCSK1, SPRY4, KISS1, FSHB, TUBB3, SOX10, CCDC141, AXL, LEPR, FEZF1, KLB, SEMA3E, RNF216, IL17RD, PROP1, KISS1R, LEP, PROK2
